Paper: PMC10671386
Source: Rummagene, which extracts columns of genes from supplementary tables. Genes are given as human symbols even where the study used another organism, and not in the table's order.

Column: ijms-24-16153.nxml--Gene
Caption: vascular endothelial growth factor (VEGF—Rn01511602_m1), with Beta-actin (β2-Microglobulin, B2M—Rn00560865_m1) as constitutive, as shown in **Table 3**  Taqman probes for Real-Time PCRTnfrsf11bTnfrsf11ALPLIBSPVEGFAB2M
Genes (5): IBSP TNFSF11 TNFRSF11B B2M VEGFA
